Source: Rummagene, which extracts columns of genes from supplementary tables. Genes are given as human symbols even where the study used another organism, and not in the table's order.

Genes (5): ELOVL2, LMO3, LRATD2, MAL2, TRIM58
Column: 10143_2022_Article_1789.nxml--Antigen
Caption: Correlations between recurrence and TRIM58, FAM8**4**  Correlations between the analyzed oncogenes and recurrence. ELOVL2 expression above median was found a strong risk factor for tumor relapse in both uni- and multivariate analysesOncogene expressionaTRIM58FAM84BELOVL2MAL2

Paper: PMC9349086
